Paper: PMC11087253
Gene lists read by software from the paper's tables and supplementary files (Rummagene). Names were converted to human gene symbols, whatever the organism studied; row order is not kept.

Column: 13148_2024_Article_1676.nxml-Table_1-Gene
Genes (9): ACAN, ADAMTS5, COL10A1, COL2A1, MMP13, MMP3, PIEZO1, PIEZO2, TRPV4

Column: 13148_2024_1676_MOESM2_ESM.xlsx-S2-mapGene
Genes (2396): A4GALT, AACS, ABAT, ABCA6, ABCB9, ABCC4, ABCC8, ABCE1, ABCF1, ABCG4, ABHD16A, ABHD5, ABI2, ABL1, ABL2, ABLIM2, ABR, ABTB2, ACACA, ACACB, ACE2, ACER3, ACOT11, ACSBG1, ACSL1, ACSL5, ACSM1, ACTB, ACTMAP, ACTR1A, ACTR3C, ACTRT1, ACVRL1, ADAM19, ADAM32, ADAM33, ADAMTS15, ADAMTS17, ADAMTS6, ADAP1, ADARB1, ADARB2, ADAT1, ADAT2, ADCK1, ADCY7, ADRB3, ADRM1, ADTRP, AFAP1, AFAP1L1, AFF3, AGBL4, AGFG1, AGGF1, AGL, AGPAT4, AGRN, AGT, AGTR2, AHNAK, AIFM1, AIFM3, AJUBA, AKAP12, AKAP14, AKAP7, AKR1A1, AKR1C1, AKT2, ALCAM, ALDH1A2, ALDH2, ALDH3A1, ALDH9A1, ALG10B, ALG12, ALG13, ALG9, ALKBH5, ALOXE3, AMFR, AMH, AMMECR1, AMOT, AMPD3, AMPH, AMY2B, ANGPTL4, ANGPTL7, ANK2, ANK3, ANKFN1, ANKMY1, ANKRD1, ANKRD16, ANKRD17, ANKRD27, ANKRD34A, ANKS1B, ANKS3, ANO10, ANO6, ANP32B, ANPEP, ANXA5, AOC2, AP1B1, AP2A2, AP3S2, AP4B1, AP5S1, APBB1IP, APBB2, API5, APOBEC1, APOBEC3A, APOBEC3C, APOC1, APOL1, APP, AQP1, ARHGAP21, ARHGAP22, ARHGAP25, ARHGAP36, ARHGAP39, ARHGAP42, ARHGAP6, ARHGDIG, ARHGEF1, ARHGEF10, ARHGEF15, ARHGEF3, ARHGEF38, ARHGEF7, ARID1B, ARID3B, ARID5B, ARIH1, ARIH2, ARL2BP, ARL8B, ARMC8, ARMCX5, ARPP19, ARRDC2, ARRDC5, ARSD, ART3, ASB1, ASB2, ASCC2, ASCC3, ASF1B, ASH1L, ASNS, ASPDH, ASPG, ASPRV1, ASPSCR1, ATF5, ATF6, ATG4B, ATL1, ATOX1, ATP11A, ATP11C, ATP2B1, ATP6V1C1, ATP6V1G3, ATP8B1, ATP8B3, ATP9B, ATXN1, ATXN2L, ATXN3, AURKB, AVPI1, AZGP1, B4GALT4, BACH2, BAHD1, BAIAP2L1, BANK1, BCAP29, BCAP31, BCAR1, BCAR3, BCAS2, BCL11A, BCLAF1, BCOR, BDH1, BDP1, BEGAIN, BEND5, BEST3, BET1L, BICC1, BIK, BIN2, BIRC5, BLCAP, BLK, BLM, BLNK, BLTP1, BLTP3B, BMAL1, BMF, BMP15, BMP2, BMP5, BMPR2, BNIP1, BPGM, BPIFB6, BPNT1, BRD3, BRD7, BRF1, BRPF1, BRSK1, BRSK2, BTBD1, BTF3L4, BTNL9, C10orf105, C10orf95, C12orf60, C16orf95, C17orf67, C18orf21, C18orf63, C1D, C1GALT1C1, C1QTNF5, C1QTNF9B, C1orf115, C1orf116, C1orf174, C1orf198, C1orf94, C20orf141, C21orf58, C2orf76, C3orf52, C3orf70, C5orf24, C6orf136, C8G, CA10, CA12, CA3, CA7, CAB39L, CABP7, CABYR, CACNA1B, CACNA1C, CACNA1H, CACNB4, CACNG1, CACNG4, CADM1, CALD1, CALHM3, CALM2, CALML6, CAMK1D, CAMK2B, CAMSAP2, CAPG, CAPN5, CAPN8, CAPRIN2, CAPZB, CARD9, CARS2, CASP4, CASQ2, CAST, CASZ1, CAV1, CAV2, CBLN1, CBR4, CBX4, CBX8, CCDC138, CCDC141, CCDC24, CCDC33, CCDC42, CCDC70, CCDC74A, CCDC85B, CCDC88C, CCDC90B, CCL20, CCNA1, CCNB1IP1, CCNC, CCNG1, CCNG2, CCNI, CCNJL, CCNK, CCR3, CCR6, CCRL2, CCT3, CCT6A, CD200, CD300A, CD300LB, CD300LF, CD36, CD4, CD44, CD46, CD53, CD6, CD72, CD79A, CD8A, CD96, CD99L2, CDC14A, CDC27, CDC42SE1, CDC45, CDH1, CDH11, CDH13, CDH17, CDH18, CDH20, CDH22, CDH23, CDH3, CDH8, CDHR3, CDHR5, CDIN1, CDIPT, CDK1, CDK14, CDKN1A, CDKN1C, CDRT15L2, CDS2, CDX4, CECR2, CELF3, CENPF, CENPM, CENPP, CEP290, CEP72, CERKL, CERS2, CES3, CGN, CH25H, CHCHD3, CHCHD7, CHD2, CHD5, CHD6, CHFR, CHI3L2, CHN1, CHN2, CHPT1, CHRM3, CHST11, CHST13, CHST6, CHTF8, CHURC1-FNTB, CIROZ, CIT, CKAP5, CKLF, CLASP1, CLCN4, CLCN5, CLCNKA, CLDN16, CLDN17, CLDN2, CLDN3, CLDN4, CLDN9, CLEC16A, CLEC2B, CLK2, CLN5, CLN8, CLP1, CLPTM1, CLSTN1, CLTB, CMBL, CMC2, CMIP, CMKLR2, CNEP1R1, CNGB1, CNIH2, CNIH3, CNKSR3, CNOT6, CNTLN, COG3, COG7, COG8, COL11A2, COL13A1, COL14A1, COL1A1, COL21A1, COL22A1, COL23A1, COL4A6, COL5A1, COL5A2, COL6A2, COL6A3, COLEC11, COMMD1, COMMD10, COMMD5, COMMD9, COPS5, CORO2B, CORO7, COX5B, CPA6, CPEB4, CPN2, CPNE1, CPNE4, CPNE6, CPT1C, CPZ, CRB1, CRB3, CREB1, CREB3L2, CREB5, CREBZF, CRIPTO, CRISPLD1, CRISPLD2, CRK, CRNKL1, CROCC, CRTC2, CRYAA, CRYBA1, CRYGD, CRYL1, CRYZL1, CSAD, CSDC2, CSF3R, CSGALNACT1, CSK, CSRNP1, CSRP1, CSTF2T, CTBP2, CTCF, CTNNBIP1, CTNND2, CTSB, CTTN, CTU1, CUL4B, CUL5, CUX1, CUX2, CWC27, CXCL12, CXCL2, CXCR1, CYB561, CYB5B, CYBB, CYFIP1, CYP1B1, CYP26B1, CYP3A4, CYS1, CYSTM1, CYTH1, CYTH3, CYTH4, CYTL1, D2HGDH, DAAM1, DAB1, DACT1, DAD1, DAP, DAPK3, DCAF11, DCAF5, DCHS2, DCN, DCTN2, DDAH1, DDR2, DDX20, DDX23, DDX41, DDX52, DDX6, DDX60, DEAF1, DEF6, DEFB115, DEFB118, DEGS1, DEK, DENND3, DENND4A, DGKG, DGKK, DHRS9, DIABLO, DICER1, DIP2C, DIXDC1, DKK2, DKK4, DLG2, DLGAP3, DLGAP4, DLK2, DLX1, DLX4, DMBT1, DMXL2, DNAAF19, DNAH11, DNAH2, DNAH3, DNAH8, DNAJA1, DNAJB1, DNAJB4, DNAJC14, DNAJC24, DNAJC25, DNAJC7, DNAL1, DNASE1L3, DNER, DNMT3A, DNTT, DOC2A, DOCK2, DOCK4, DOCK9, DOLPP1, DPP10, DPP4, DPP6, DPP7, DPPA3, DPY19L4, DPYS, DPYSL2, DRC9, DRD2, DTX4, DUOX1, DUS1L, DUSP1, DUSP15, DUSP16, DUSP5, DYDC1, DYNC2I1, DYNLL2, DYNLT3, DYSF, DZANK1, DZIP3, E2F5, EBAG9, EBF1, ECH1, ECHDC3, ECHS1, EED, EEF2, EEF2K, EEFSEC, EFCAB11, EFHC1, EFR3A, EFR3B, EGLN1, EGR4, EHD2, EHMT1, EI24, EIF2S1, EIF3B, EIF4E, EIF4E1B, EIF4G3, ELF1, ELF4, ELFN1, ELL2, ELN, ELOVL6, EMB, EMILIN2, EML6, ENGASE, ENOX1, ENOX2, ENPP1, ENPP2, ENPP6, ENTPD8, EPB41L2, EPB41L4B, EPB42, EPC1, EPDR1, EPHB2, EPHB6, EPHX1, EPS8, ERBB4, ERC1, ERCC1, ERCC5, ERG, ERGIC1, ESPN, ESYT3, ETV7, EVC2, EXO1, EXOC1, EXOC2, EXOC6B, EXTL1, EXTL3, EYA1, F10, F3, FAAH, FABP1, FADS3, FAF1, FAIM, FAM107A, FAM107B, FAM120B, FAM135A, FAM163A, FAM184A, FAM199X, FAM219A, FAM43A, FAM50B, FAM8A1, FAM9A, FAM9C, FANCA, FANCG, FANK1, FARP1, FARS2, FAT1, FAT4, FBLN7, FBN1, FBN2, FBXL2, FBXL7, FBXL8, FBXO38, FBXO41, FBXO46, FBXO7, FBXW4, FBXW8, FCHO1, FCHSD1, FCHSD2, FCRL1, FDFT1, FEM1C, FERMT1, FFAR1, FGD3, FGF5, FGF7, FGFBP1, FGGY, FGL2, FHIP1A, FHIP1B, FHIP2A, FHIT, FHL1, FIG4, FILIP1L, FLII, FLOT1, FLOT2, FLYWCH1, FMN1, FMNL1, FMO3, FMOD, FN3K, FNBP4, FNIP1, FOSL2, FOXC2, FOXH1, FOXN3, FOXN4, FOXP2, FOXRED2, FREM2, FRMD4A, FRMD5, FSCN1, FSIP1, FSIP2, FSTL1, FUCA1, FUT6, FXR1, FZR1, GAB2, GABRB2, GAL3ST1, GAL3ST3, GALNT13, GALNT14, GALNT2, GALNT4, GALNT5, GALNT9, GAPDH, GARIN1B, GARIN5A, GAS2L1, GAS7, GATA3, GBE1, GBX1, GCHFR, GCK, GCNT4, GDAP2, GDF9, GDI1, GFM1, GFPT2, GFRA1, GGN, GIMAP1, GIMAP6, GINS1, GLG1, GLI1, GLI3, GLIS3, GLT8D2, GLUL, GLYCTK, GMNC, GNA15, GNAS, GNG11, GNG12, GNG2, GNG7, GNGT1, GNL1, GNMT, GNRH2, GOLGA3, GOLGA8A, GOLM1, GOLT1A, GOSR1, GOT2, GPAM, GPATCH4, GPATCH8, GPBAR1, GPCPD1, GPHN, GPM6B, GPR15, GPR156, GPR83, GPRC5A, GPRIN2, GPSM1, GPSM3, GRAMD1B, GRAMD1C, GRB10, GRB2, GREB1, GRHL2, GRIA4, GRID1, GRIK1, GRIN1, GRK5, GRK7, GRM4, GRXCR1, GSDMD, GSS, GTF2F2, GTF2H1, GTF2H4, GTF3C5, GTF3C6, GTSE1, GUCY2D, GUSB, GYG1, GYPC, HADH, HAP1, HAPLN3, HAPLN4, HARBI1, HAUS8, HAVCR2, HBG2, HCK, HDAC4, HDGF, HECTD1, HECTD2, HEPHL1, HES4, HESX1, HFE, HGFAC, HHAT, HHIPL2, HIBCH, HIC1, HIC2, HIF1AN, HIGD1A, HIVEP2, HIVEP3, HLA-DOA, HLCS, HLF, HM13, HMGA2, HMGCR, HNRNPA1, HNRNPCL1, HNRNPH3, HOMER3, HOXA13, HOXA4, HOXA6, HOXB13, HOXB3, HOXD10, HPSE, HS3ST1, HS3ST3B1, HS6ST2, HSD11B1L, HSD17B4, HSD3B7, HSPA12B, HSPA1B, HSPA4, HSPB1, HSPBAP1, HSPG2, HSPH1, HTN1, HTR4, HYAL2, HYI, ICAM2, ICAM3, ICOSLG, IDE, IDH1, IFIT1B, IFNA17, IFT122, IFT140, IFT38, IFT43, IFT80, IGF1, IGF2R, IGSF9, IKBKE, IKBKG, IKZF3, IKZF4, IL10, IL17RA, IL17RC, IL1R1, IL1RAPL2, IL22RA2, IL31RA, IL32, IL4R, IL6R, IL6ST, IL7R, ILDR1, IMMP2L, INF2, ING1, INPP4A, INPP5A, INPP5B, INPP5D, INPP5J, INS, INSC, INSM2, INTS15, INTS6, IPCEF1, IPO11, IPO13, IPO8, IQCE, IQSEC1, IQSEC3, IRAK4, IRX4, ISCA1, ISLR, ISM1, ITGA4, ITGA5, ITGAL, ITGB1BP2, ITGB6, ITGBL1, ITM2A, ITPR2, ITSN1, IWS1, JAK1, JAK3, JAKMIP1, JARID2, JKAMP, JMJD1C, JMJD6, JRK, KANK1, KANK4, KAT2A, KAZALD1, KBTBD2, KBTBD6, KCNA1, KCNA4, KCND1, KCNIP3, KCNIP4, KCNK10, KCNK15, KCNK16, KCNMB2, KCNN2, KCNV1, KDM2A, KDM3A, KDM5A, KHNYN, KIAA0930, KIAA1210, KIAA1217, KIF1A, KIF1C, KIF25, KIFAP3, KIFC1, KL, KLC1, KLC2, KLF10, KLF11, KLF12, KLF7, KLHDC1, KLHDC4, KLHDC8A, KLHL13, KLHL17, KLHL18, KLHL2, KLHL36, KLHL5, KLRG1, KPNA6, KRT15, KRT16, KRT2, KRT28, KRT36, KRT4, KRT5, KRT78, KRT9, KRTAP12-1, KRTAP4-8, KSR1, KSR2, KXD1, KYNU, L1CAM, L3MBTL4, LAG3, LAMA3, LAMA4, LAMB4, LAMC2, LAMP2, LAP3, LARP1B, LARP7, LASP1, LATS1, LCK, LCN10, LCN15, LCORL, LDAF1, LDLR, LDLRAP1, LEPROT, LEUTX, LGALS12, LGALS3, LGALS4, LGI3, LGR6, LHFPL2, LHPP, LHX1, LHX3, LIFR, LIG3, LIMCH1, LIMK1, LIMK2, LIMS1, LINGO2, LLGL2, LMBR1, LMBR1L, LMBRD2, LMCD1, LMF1, LOXHD1, LOXL2, LPAR1, LPAR6, LPIN1, LPIN2, LRCH3, LRFN3, LRPAP1, LRR1, LRRC2, LRRC27, LRRC28, LRRC3B, LRRC4C, LRRC7, LRRC72, LRRC8A, LRRC8C, LRRCC1, LRRFIP1, LRWD1, LSM14B, LSM4, LTBP4, LTF, LTV1, LUZP1, LVRN, LY6G6C, LY6H, LYVE1, LZTS1, LZTS2, MACF1, MACROD2, MAD1L1, MADD, MAF, MAGEC3, MAGI1, MAGI3, MAGOHB, MALSU1, MAMDC2, MAML1, MAML3, MAN1B1, MAN1C1, MANBAL, MAP1B, MAP2K4, MAP3K11, MAP3K14, MAP3K4, MAP3K7, MAP6D1, MAPK10, MAPK7, MAPT, MARK4, MAST2, MAST4, MAT2A, MATK, MATN3, MATN4, MBNL2, MBOAT7, MBP, MC2R, MCHR1, MCHR2, MCM10, MCM2, MCM3AP, MCM4, MCOLN2, MDFIC, MDGA2, MECOM, MECR, MED12, MED13L, MED18, MED23, MED24, MED9, MEFV, MEGF11, MEGF6, MEIS1, MEIS2, MEIS3, MEST, MET, METTL15, METTL16, METTL21A, METTL9, MEX3B, MEX3C, MFAP5, MGAT1, MGLL, MIB2, MID1, MID1IP1, MID2, MIER1, MITD1, MKLN1, MLLT1, MLLT3, MLLT6, MLPH, MLXIP, MMP2, MN1, MOB1B, MOB2, MOB3C, MOB4, MOG, MON1A, MORC4, MORN3, MORN5, MOSPD3, MOV10, MPDZ, MPEG1, MPP3, MPP4, MPST, MPZL3, MRAP2, MRC2, MRFAP1, MRGPRX3, MRPS11, MRPS16, MRPS18B, MRPS21, MRPS30, MRPS31, MSGN1, MSL1, MSMO1, MTA2, MTCH2, MTCL2, MTMR3, MTMR9, MTNAP1, MTNR1B, MTO1, MTRF1L, MTRR, MTSS1, MTTP, MTX3, MUC5AC, MUC6, MXD1, MXD3, MYCBPAP, MYF6, MYH11, MYH9, MYL5, MYL6, MYLK, MYLK2, MYO10, MYO15A, MYO18A, MYO1C, MYO1D, MYO9A, MYOCD, MYOF, MYOM2, MYOM3, MYT1, N4BP2, N4BP3, NAB1, NACC2, NADK, NADSYN1, NAGK, NALF2, NANOGNB, NANS, NAPB, NAT1, NAT2, NAV1, NAV3, NBL1, NBPF15, NCAM1, NCBP2, NCF2, NCK1, NCK2, NCKAP5, NCOA2, NCOR2, NDRG1, NDRG2, NDUFS1, NDUFV3, NEFM, NEIL3, NEK10, NEK2, NEK3, NEO1, NEU4, NEURL3, NEUROD2, NEUROD4, NEUROG1, NF1, NFATC2, NFIX, NFKB2, NFKBIA, NFRKB, NFYC, NHEJ1, NHERF2, NHS, NIPAL2, NIPAL4, NIPSNAP3A, NKAIN2, NLGN3, NLGN4Y, NLK, NLRP1, NLRP3, NLRX1, NME6, NMNAT3, NOC2L, NOD2, NOS3, NOTCH3, NOVA1, NOX3, NPAS3, NPAS4, NPB, NPEPL1, NPEPPS, NPHP4, NPSR1, NR1I2, NR1I3, NR3C1, NRBP2, NRCAM, NRG2, NRP2, NSMAF, NTF3, NTNG1, NTRK3, NUAK2, NUBP2, NUBPL, NUCB1, NUDC, NUDCD3, NUDT1, NUDT3, NUDT4, NUP43, NUP62, NUP93, NXPH4, OAS2, OFD1, OGFOD1, OLFM3, OLIG2, ONECUT1, ONECUT2, ONECUT3, OR10A3, OR10J1, OR11H12, OR2T33, OR3A3, OR52B2, OR5AP2, OR5B2, OR5F1, OR6C75, OR6P1, OR6X1, ORAI2, ORC1, OSBP2, OSBPL3, OSBPL8, OSGEPL1, OSGIN1, OSR2, OTOF, OTX1, OXCT1, OXR1, PABIR3, PABPC1L, PABPC3, PABPC4, PACS2, PACSIN2, PAGE1, PAK6, PALLD, PAPPA2, PAPSS2, PAQR8, PARD3B, PARVA, PARVB, PARVG, PAWR, PAX5, PAX6, PBLD, PBX1, PC, PCBP1, PCBP3, PCDH1, PCDH18, PCDH7, PCDHA4, PCDHA9, PCDHAC2, PCDHB11, PCDHGA11, PCDHGB2, PCID2, PCIF1, PCNP, PCSK6, PCSK9, PDE10A, PDE2A, PDE4A, PDE4B, PDE4D, PDE4DIP, PDE6D, PDE7A, PDE8A, PDE9A, PDHX, PDLIM2, PDPN, PDXDC1, PDXK, PDYN, PDZD7, PDZK1IP1, PEAR1, PEMT, PEX5, PFAS, PFKFB3, PFKP, PGAM1, PGBD5, PGD, PGF, PGP, PGRMC1, PHACTR1, PHACTR3, PHF12, PHF14, PHIP, PHLDB1, PHLDB2, PHYHIPL, PI16, PIGC, PIGL, PIK3CB, PIK3R5, PIK3R6, PIP4K2A, PIP5KL1, PITPNC1, PITPNM2, PITPNM3, PITRM1, PITX2, PIWIL1, PKIA, PKNOX2, PLA2G4F, PLA2G5, PLAGL1, PLAT, PLBD2, PLCB4, PLCH2, PLEC, PLEKHA7, PLEKHB1, PLEKHF1, PLEKHF2, PLEKHG6, PLG, PLXNA2, PLXNA4, PLXNB1, PLXNB2, PMFBP1, PMM2, PMP2, PMPCB, PMS1, PNCK, PNLIPRP3, PNMA1, PNPLA5, PNPO, POC1B, PODN, PODXL2, POLD3, POLE, POLM, POLN, POLQ, POLR2A, POLR2B, POLR3E, POLRMT, POMC, POPDC1, POPDC3, POR, POSTN, POU2F2, POU5F1, POU6F2, PPAN-P2RY11, PPARD, PPCDC, PPEF1, PPFIA2, PPFIBP1, PPFIBP2, PPIL1, PPM1K, PPM1L, PPP1CA, PPP1R10, PPP1R13B, PPP1R16A, PPP1R17, PPP1R1A, PPP1R21, PPP2CB, PPP2R2A, PPP2R2D, PPP2R5A, PPP2R5B, PPP2R5E, PPP4R2, PPRC1, PRAF2, PRAME, PRDM15, PRDM16, PREPL, PREX2, PRICKLE4, PRKAA2, PRKACA, PRKAR1B, PRKD1, PRKRIP1, PRLR, PRMT2IP, PRMT5, PRMT8, PROCR, PRODH, PROKR2, PROM1, PRPF38B, PRPSAP1, PRR20A, PRR23A, PRR4, PRRC2B, PRSS54, PSD4, PSEN1, PSEN2, PSG5, PSG9, PSMA4, PSMB3, PSMD7, PSMG2, PTDSS1, PTGES2, PTGIS, PTGS2, PTH2R, PTK2B, PTK7, PTOV1, PTPN14, PTPN3, PTPN4, PTPN5, PTPRA, PTPRE, PTPRF, PTPRG, PTPRK, PTPRM, PTPRQ, PTX4, PUF60, PURB, PURG, PWWP2B, PXDNL, PXN, PYGB, QPRT, QRICH1, QRICH2, QSOX1, R3HDM2, RAB11FIP1, RAB11FIP5, RAB17, RAB1A, RAB2A, RAB32, RAB34, RAB3D, RAB6B, RAB8B, RACGAP1, RAD50, RAD51B, RAD52, RAD54L2, RADIL, RAF1, RAI1, RALGAPA2, RALGDS, RALGPS2, RANGAP1, RAP1A, RAP2B, RAPGEF1, RAPGEF3, RAPGEF4, RARA, RASA2, RASD2, RASGEF1C, RASGRF1, RASGRP2, RASL10B, RASL12, RASSF5, RASSF6, RBFOX3, RBM12, RBM28, RBM33, RBM47, RBMS1, RBMS2, RBMX, RBPJ, RBPMS, RCBTB1, RCC2, RCL1, RCOR1, RD3, RDH12, RDM1, REEP1, RELB, RELN, REPS2, RERE, RERG, REXO1, RFNG, RFTN1, RFX2, RGL2, RGMA, RGR, RGS12, RGS16, RGS17, RGS2, RGS21, RGS3, RHBDD2, RHBDF1, RHOA, RHOBTB1, RHOF, RHOH, RHOJ, RHPN2, RIBC2, RILPL2, RIN1, RIN3, RMI2, RNASE9, RNF111, RNF148, RNF150, RNF157, RNF17, RNF19A, RNF216, RNF220, RNF24, RNF41, RNGTT, ROBO1, ROCK1, ROCK2, ROR1, ROR2, RPA2, RPF2, RPGRIP1, RPH3AL, RPL10A, RPL21, RPL27A, RPL29, RPL31, RPL39, RPL3L, RPRM, RPRML, RPS4Y2, RPS6KA4, RPTOR, RPUSD4, RRAS2, RRM1, RS1, RSF1, RSPO1, RSPRY1, RTEL1, RTKN2, RTL1, RUFY3, RUNDC3B, RUNX1, RUNX1T1, RUNX2, RUNX3, RUSC2, RUVBL1, RUVBL2, RWDD2B, RXFP1, RXRA, RYK, RYR2, S100A2, S1PR2, S1PR3, SACK1B, SALL4, SAMD4A, SAMD8, SAMHD1, SAP25, SAP30, SASH1, SASH3, SCAMP1, SCAMP3, SCARA5, SCARB1, SCIN, SCML4, SCN2A, SCN5A, SCN8A, SCNM1, SCNN1B, SCRT1, SCUBE1, SDCBP2, SDHB, SDHC, SDK1, SEC11C, SEC16A, SEMA3D, SEMA4D, SEMA7A, SENP2, SERF2, SERGEF, SERINC2, SERPINA10, SERPINA3, SERPINB2, SERPINE2, SERPINF1, SERPINI2, SERTAD3, SERTAD4, SETD1A, SETD1B, SETD3, SETD4, SETD5, SETD9, SF1, SFI1, SFT2D1, SFT2D2, SFXN3, SGCE, SGCZ, SGK1, SGK3, SGMS2, SGSH, SGSM1, SGSM2, SGSM3, SH2B3, SH2D5, SH3BP2, SH3BP4, SH3BP5, SH3D19, SH3GLB1, SH3KBP1, SH3RF1, SH3TC1, SHQ1, SHROOM4, SIAH3, SIM2, SIRAL2, SIRPB1, SKI, SKP1, SLA, SLA2, SLAIN1, SLBP, SLC11A1, SLC12A8, SLC13A4, SLC14A1, SLC15A2, SLC16A13, SLC16A2, SLC16A6, SLC16A7, SLC22A10, SLC22A2, SLC23A2, SLC25A13, SLC25A16, SLC25A17, SLC25A24, SLC25A34, SLC25A4, SLC25A41, SLC26A2, SLC27A4, SLC2A5, SLC30A2, SLC34A2, SLC35D4, SLC35H1, SLC37A2, SLC38A1, SLC38A11, SLC38A12, SLC38A5, SLC39A1, SLC39A10, SLC39A7, SLC41A2, SLC43A2, SLC44A2, SLC44A5, SLC45A4, SLC46A1, SLC4A1, SLC4A4, SLC4A7, SLC6A12, SLC6A13, SLC6A9, SLC7A1, SLC7A13, SLC7A7, SLC8A1, SLC9A1, SLC9A6, SLC9A8, SLC9C2, SLCO1B3, SLCO3A1, SLFN13, SLMAP, SMAD4, SMAD7, SMAP1, SMAP2, SMARCAD1, SMARCC1, SMARCE1, SMG6, SMOC2, SMOX, SMPD1, SMPX, SNAP91, SNIP1, SNRNP200, SNRNP25, SNRPA1, SNTB1, SNTG1, SNX11, SNX15, SNX24, SNX27, SOBP, SOCS4, SORBS2, SORBS3, SORCS2, SOWAHB, SOX11, SOX9, SPA17, SPATA12, SPATA13, SPATA19, SPATA31G1, SPDYC, SPDYE3, SPEF2, SPEN, SPG11, SPICE1, SPIN1, SPINT2, SPMAP2L, SPMIP2, SPPL2C, SPRR1B, SPRR2B, SPRR4, SPRY4, SPRYD7, SPSB1, SPTB, SPTLC2, SQSTM1, SRPX2, SRRM2, SRRT, SRSF11, SRSF4, SSB, SSBP3, SSH1, SSH3, SSPN, SSR4, SSRP1, SSTR5, SSX2IP, SSX5, ST3GAL2, ST3GAL4, ST6GAL1, ST6GALNAC4, ST8SIA6, STAG2, STARD10, STARD3, STARD5, STARD8, STEAP2, STIM1, STK10, STK11, STK17A, STK32C, STK38, STK39, STMN1, STOX2, STRC, STX16, STX18, STX1B, STX3, SUGT1, SULT1A2, SULT4A1, SUMF2, SUN1, SUSD4, SV2B, SVEP1, SVIL, SYNE2, SYNJ2, SYT1, SYT10, SYT12, SYTL2, TAB2, TACC2, TACR3, TAF12, TAF3, TAGAP, TANC1, TAOK3, TAP2, TARBP1, TATDN1, TBC1D14, TBC1D4, TBCA, TBCCD1, TBCD, TC2N, TCAP, TCEAL4, TCF12, TCF3, TCF7L2, TCHP, TCIRG1, TCL1A, TEAD3, TECTA, TEF, TEKT4, TEKT5, TEP1, TES, TET1, TEX2, TEX264, TEX9, TF, TFDP1, TFDP2, TFF3, TFPI, TFPI2, TFR2, TG, TGDS, TGFBI, TGIF1, TGM6, TGOLN2, THADA, THAP1, THAP3, THBD, THBS4, THRA, THRB, THSD4, TIGIT, TJP2, TJP3, TLCD1, TLE2, TLK1, TLR6, TLR7, TLR9, TM2D1, TM7SF3, TM9SF2, TMBIM1, TMCC1, TMCC2, TMEM107, TMEM114, TMEM120B, TMEM160, TMEM161A, TMEM164, TMEM174, TMEM182, TMEM41B, TMEM51, TMEM63A, TMEM74, TMEM86A, TMEM87B, TMEM9, TMIGD1, TMOD1, TMPRSS15, TMPRSS2, TMPRSS4, TMT1B, TNFAIP3, TNFAIP8, TNFRSF10B, TNFRSF1B, TNFRSF6B, TNMD, TNRC18, TNS1, TNS3, TOP1MT, TOP6BL, TOR1B, TOX4, TP53I11, TP53RK, TPD52L1, TPP1, TPRG1, TRABD, TRAF3IP3, TRAF6, TRAF7, TRAK1, TRAK2, TRAM1L1, TRAPPC8, TRERF1, TRIM13, TRIM14, TRIM26, TRIM29, TRIM39, TRIM43, TRIM5, TRIM56, TRIO, TRIT1, TRMT6, TRNAU1AP, TRPC3, TRPM1, TRPM5, TSHZ3, TSPAN1, TSPAN10, TSPAN3, TSPAN32, TSPAN4, TSPAN8, TTC12, TTC21B, TTC23, TTC39B, TTC7A, TTLL10, TTLL4, TTLL8, TTYH1, TTYH3, TUBA8, TUBB6, TUBB8, TUBGCP2, TUBGCP6, TULP3, TXNRD2, TYRO3, TYSND1, UACA, UBA1, UBA5, UBA7, UBAP2L, UBE2B, UBE2D3, UBE2K, UBE2M, UBE2V1, UBE2V2, UBE3C, UBP1, UCKL1, UEVLD, UGCG, UGP2, UGT1A3, UGT2B17, UIMC1, ULK2, UMOD, UMODL1, UNC80, UNKL, USH1C, USP10, USP18, USP3, USP35, USP47, USP49, USP6NL, USP7, UTRN, VANGL1, VANGL2, VAPA, VAV2, VAV3, VCF2, VDAC3, VEGFB, VHL, VIL1, VMA21, VN1R4, VPS13B, VPS13D, VPS28, VPS37A, VPS37B, VPS37C, VPS52, VPS53, VSIG10, VSNL1, VTI1A, WAC, WBP4, WDFY3, WDPCP, WDR1, WDR19, WDR25, WDR37, WDR45, WDR46, WDR48, WDR5B, WDR70, WDR88, WFDC2, WFDC6, WFS1, WIPI2, WNT4, WNT9A, WRAP53, WTAP, WWC1, WWC2, WWC3, WWP1, WWP2, XAF1, XRCC3, XRN1, XXYLT1, YBX2, YIPF1, YLPM1, YME1L1, YPEL2, YWHAZ, ZACN, ZAP70, ZBED4, ZBED6, ZBTB12, ZBTB20, ZBTB22, ZBTB24, ZBTB25, ZBTB46, ZC3H14, ZC3H18, ZC3H3, ZC3HAV1, ZDBF2, ZDHHC11B, ZDHHC14, ZDHHC17, ZDHHC21, ZDHHC7, ZFAT, ZFHX3, ZFP14, ZFP36L2, ZFP42, ZFP62, ZFPM1, ZFR, ZFYVE19, ZHX3, ZIC1, ZIC4, ZMAT1, ZMAT3, ZMIZ2, ZMYM2, ZMYM3, ZMYND8, ZNF10, ZNF135, ZNF136, ZNF155, ZNF169, ZNF195, ZNF251, ZNF263, ZNF268, ZNF280D, ZNF286A, ZNF337, ZNF34, ZNF385D, ZNF391, ZNF410, ZNF423, ZNF428, ZNF441, ZNF469, ZNF474, ZNF480, ZNF484, ZNF485, ZNF496, ZNF512B, ZNF513, ZNF516, ZNF518A, ZNF536, ZNF579, ZNF581, ZNF623, ZNF629, ZNF638, ZNF639, ZNF644, ZNF655, ZNF664, ZNF665, ZNF668, ZNF678, ZNF679, ZNF680, ZNF684, ZNF689, ZNF708, ZNF717, ZNF765, ZNF775, ZNF776, ZNF777, ZNF813, ZNF83, ZNF831, ZNF841, ZNF845, ZNF862, ZNF865, ZNF92, ZNHIT2, ZNRF1, ZPLD1, ZRSR2, ZSCAN1, ZSCAN18, ZSCAN5C, ZSWIM5

Column: 13148_2024_1676_MOESM2_ESM.xlsx-S3-mapGene; 13148_2024_1676_MOESM2_ESM.xlsx-S3-GencodeBasicV12_NAME
Genes (168): ABAT, ABR, ADTRP, AFAP1L1, AKAP12, ALOXE3, AMPD3, ANGPTL4, ANXA5, ARRDC2, ARSG, B4GALT4, BAHD1, C17orf67, C3orf52, CAPN5, CAV1, CAV2, CCND2, CCNG2, CD4, CD44, CDH18, CDH20, CDS2, CELF3, CHST11, CLCN4, CRB1, CRISPLD1, CRISPLD2, CSK, CSRNP1, CXCL12, CYP1B1, DLG2, DLX1, DNAJB1, DNAJC19, DNAJC6, DUSP1, DUSP5, EPB41L4B, EPHB2, F3, FAAH, FADS3, FAM219A, FAM43A, FERMT1, FGFBP1, FIG4, FLII, FMNL1, FREM2, GABRB2, GALNT2, GCNT4, GLIS3, GPRC5A, GSDMD, GYPC, HIC1, HLA-DOA, HMGA2, HOMER3, HSD17B4, HSPA1B, HSPB1, HSPH1, IKZF3, IL4R, IL7R, INSC, IRX4, ISL1, ITGA5, ITPR1, KAT2A, KIAA1210, KIFC3, KLHDC8A, LAMC2, LRRC7, LRRC8E, LYVE1, MAN1C1, MAPT, MET, MGLL, MICALL2, MRAP2, MVP, MYT1, NACC2, NBL1, NCAM1, NCKAP5, NEK2, NHS, NIP7, OSBPL3, OXCT1, PACSIN2, PCDH7, PEG10, PFKP, PGBD5, PGRMC1, PHACTR3, PITPNM2, PITPNM3, PITRM1, PLAT, PLEKHB1, PPARD, PTGER3, PTGIS, PTPRE, PYGB, QPRT, RAPGEF3, REEP1, REPS2, RIN1, RNF150, RPS6KA4, RUFY3, S100A2, SAMHD1, SCML4, SCN2A, SEC11C, SENP2, SERPINE2, SGK1, SH3BP4, SH3KBP1, SIAH3, SLBP, SLC12A8, SLC27A4, SLC37A2, SLC44A2, SLC8A1, SLCO3A1, SMOX, SNAP91, SQSTM1, ST6GALNAC4, STK32B, STMN1, STOX2, SVIL, SYNE2, SYNJ2, SYT1, TFPI2, THBD, TM7SF3, TMEM182, TNFRSF10B, UBA7, UNC80, VAV2, VPS37B, WNT9A, ZNF579
